Source: Rummagene, which extracts columns of genes from supplementary tables. Genes are given as human symbols even where the study used another organism, and not in the table's order.

Genes (5): FGF2, FGF7, IGFBP1, IGFBP2, MYBL2
Column: v1.xml-Table_5-Name; v1.xml-Table_6-Name

Paper: PMC3142308
